Paper: PMC5512948
Source: Rummagene, which extracts columns of genes from supplementary tables. Genes are given as human symbols even where the study used another organism, and not in the table's order.

Column: 12864_2017_3934_MOESM2_ESM.txt--Target_ID
Caption: unique TFs or complexes with TSPS expression values, of which 313 were broad and **2**  Supplementary table S1. (TXT 54 kb)
Genes (538): AHR, AIRE, ALX1, ALX4, AR, ARID3A, ARID3B, ARNT, ARNT2, ATF1, ATF2, ATF3, ATF4, ATF5, ATF6, ATF7, BACH1, BACH2, BARHL1, BARX2, BATF, BATF3, BCL11A, BCL6, BCL6B, BDP1, BHLHA15, BHLHE40, BHLHE41, BMAL1, BPTF, BRCA1, CBFB, CDC5L, CDX1, CDX2, CEBPA, CEBPB, CEBPD, CEBPE, CEBPG, CEBPZ, CENPB, CIC, CLOCK, CREB1, CREB3, CREB3L1, CREB5, CREM, CRX, CTCF, CUX1, CXXC1, DBP, DDIT3, DLX1, DLX2, DLX5, DMRT1, DMRTC2, DNMT1, DUX4, E2F1, E2F2, E2F3, E2F4, E2F5, E2F6, E2F8, E4F1, EBF1, EGR1, EGR2, EGR4, ELF1, ELF2, ELF3, ELF4, ELF5, ELK1, ELK3, ELK4, EMX1, EMX2, EN1, EN2, EP300, EPAS1, ERG, ESR1, ESR2, ESRRA, ESRRB, ESRRG, ETS1, ETS2, ETV1, ETV3, ETV4, ETV5, ETV6, ETV7, FLI1, FOS, FOSB, FOSL1, FOSL2, FOXA1, FOXA2, FOXA3, FOXD3, FOXF2, FOXH1, FOXJ3, FOXM1, FOXO4, FOXP1, FOXP2, FOXP3, FUBP1, GABPA, GATA1, GATA2, GATA3, GATA4, GATA5, GATA6, GCM1, GFI1, GFI1B, GLI1, GLI2, GLI3, GLIS3, GMEB1, GMEB2, GRHL1, GSC, GSC2, GTF2I, HAND1, HBP1, HDAC2, HDX, HES1, HESX1, HEY1, HEY2, HHEX, HIC1, HIF1A, HINFP, HIVEP1, HIVEP2, HLF, HLTF, HMG20B, HMGA1, HMGA2, HNF1A, HNF1B, HNF4A, HNF4G, HOMEZ, HOXA1, HOXA10, HOXA11, HOXA13, HOXA2, HOXA3, HOXA5, HOXA7, HOXA9, HOXB1, HOXB13, HOXB2, HOXB3, HOXB4, HOXB6, HOXB7, HOXB8, HOXB9, HOXC11, HOXC13, HOXC4, HOXC8, HOXC9, HOXD1, HOXD10, HOXD11, HOXD12, HOXD13, HOXD3, HOXD4, HOXD9, HSF1, HSF2, HSF4, ID2, ID4, IKZF1, IKZF2, IKZF3, IRF1, IRF2, IRF3, IRF4, IRF5, IRF6, IRF7, IRF8, IRF9, IRX4, ISL1, ISL2, JDP2, JUN, JUNB, JUND, KDM2B, KLF1, KLF12, KLF13, KLF16, KLF2, KLF4, KLF5, KLF6, KLF9, KMT2A, LCOR, LEF1, LHX1, LHX2, LHX3, LHX4, LHX9, LMO2, LMX1A, LMX1B, MAF, MAFA, MAFB, MAFF, MAFG, MAFK, MAX, MAZ, MBD2, MECOM, MECP2, MEF2A, MEF2B, MEF2C, MEF2D, MEIS1, MEIS2, MEIS3, MEOX1, MEOX2, MITF, MLX, MLXIP, MLXIPL, MNT, MSC, MSX1, MSX2, MXI1, MYB, MYBL1, MYBL2, MYC, MYCL, MYCN, MYF5, MYF6, MYOD1, MYOG, MZF1, NANOG, NEUROD1, NEUROG1, NEUROG2, NFAT5, NFATC1, NFATC2, NFATC3, NFATC4, NFE2, NFE2L1, NFE2L2, NFIA, NFIB, NFIC, NFIL3, NFIX, NFKB1, NFKB2, NFYA, NFYB, NFYC, NHLH1, NHLH2, NKX2-1, NKX2-2, NKX2-3, NKX2-5, NKX2-8, NKX3-1, NPAS2, NR0B1, NR1D1, NR1H2, NR1H4, NR1I2, NR1I3, NR2C1, NR2C2, NR2E3, NR2F1, NR2F2, NR2F6, NR3C1, NR3C2, NR4A1, NR4A2, NR4A3, NR5A1, NR5A2, NRF1, NRL, OLIG2, OLIG3, ONECUT1, OTX2, PATZ1, PAX1, PAX2, PAX3, PAX5, PAX6, PAX7, PAX8, PAX9, PBX1, PBX2, PBX3, PDX1, PGR, PHOX2A, PITX1, PITX2, PKNOX1, PKNOX2, PLAG1, PLAGL1, POU1F1, POU2F1, POU2F2, POU2F3, POU3F1, POU3F2, POU3F3, POU3F4, POU4F1, POU4F2, POU5F1, PPARA, PPARD, PPARG, PRDM1, PRDM4, PROP1, PROX1, PRRX1, PRRX2, PTF1A, PURA, RARA, RARB, RARG, RAX, RBPJ, REL, RELA, RELB, REST, RFX1, RFX2, RFX3, RFX4, RFX5, RFX6, RHOXF1, RHOXF2, RORA, RORB, RREB1, RUNX1, RUNX2, RUNX3, RXRA, RXRB, RXRG, SHOX2, SIM1, SIN3A, SIX1, SIX2, SIX3, SIX4, SIX5, SIX6, SMAD1, SMAD2, SMAD3, SMAD4, SMARCC1, SMARCC2, SNAI1, SOX1, SOX10, SOX11, SOX13, SOX15, SOX17, SOX2, SOX3, SOX5, SOX6, SOX7, SOX8, SOX9, SP1, SP100, SP2, SP3, SP4, SP8, SPDEF, SPI1, SPIB, SPZ1, SREBF1, SREBF2, SRF, SRY, STAT1, STAT2, STAT3, STAT4, STAT5A, STAT5B, STAT6, TAL1, TBP, TBX19, TBX2, TBX20, TBX21, TBX3, TBX5, TCF12, TCF21, TCF3, TCF4, TCF7, TCF7L1, TCF7L2, TEAD1, TEAD2, TEAD3, TEAD4, TEF, TFAP2A, TFAP2B, TFAP2C, TFCP2, TFCP2L1, TFDP1, TFE3, TFEB, TFEC, TGIF1, TGIF2, THRA, THRB, TLX1, TLX2, TOPORS, TP53, TP63, TP73, TRIM28, TWIST1, TWIST2, UBP1, USF1, USF2, VDR, VENTX, VSX2, WT1, XBP1, YBX1, YY1, ZBTB1, ZBTB14, ZBTB16, ZBTB18, ZBTB3, ZBTB33, ZBTB6, ZBTB7A, ZBTB7B, ZEB1, ZFHX3, ZFY, ZHX1, ZIC1, ZIC2, ZIC3, ZNF148, ZNF202, ZNF219, ZNF232, ZNF263, ZNF35, ZNF350, ZNF384, ZNF410, ZNF423, ZNF76, ZNF8, ZSCAN16, ZSCAN4

Column: 12864_2017_3934_MOESM2_ESM.txt--Fantom_ID
Caption: unique TFs or complexes with TSPS expression values, of which 313 were broad and **2**  Supplementary table S1. (TXT 54 kb)
Genes (535): AHR, AIRE, ALX4, AR, ARID3A, ARID3B, ARNT, ARNT2, ATF1, ATF2, ATF3, ATF4, ATF5, ATF6, ATF7, BACH1, BACH2, BARHL1, BARX2, BATF, BATF3, BCL11A, BCL6, BCL6B, BDP1, BHLHA15, BHLHE40, BHLHE41, BMAL1, BPTF, BRCA1, CBFB, CDC5L, CDX1, CDX2, CEBPA, CEBPB, CEBPD, CEBPE, CEBPG, CEBPZ, CENPB, CIC, CLOCK, CREB1, CREB3, CREB3L1, CREB5, CREM, CRX, CTCF, CUX1, CXXC1, DBP, DDIT3, DLX1, DLX2, DLX5, DMRT1, DMRTC2, DNMT1, DUX4, E2F1, E2F2, E2F3, E2F4, E2F5, E2F6, E2F8, E4F1, EBF1, EGR1, EGR2, EGR4, ELF1, ELF2, ELF3, ELF4, ELF5, ELK1, ELK3, ELK4, EMX1, EMX2, EN1, EN2, EP300, EPAS1, ERG, ESR1, ESR2, ESRRA, ESRRB, ESRRG, ETS1, ETS2, ETV1, ETV3, ETV4, ETV5, ETV6, ETV7, FLI1, FOS, FOSB, FOSL1, FOSL2, FOXA1, FOXA2, FOXA3, FOXD3, FOXF2, FOXH1, FOXJ3, FOXM1, FOXO4, FOXP1, FOXP2, FOXP3, FUBP1, GABPA, GATA1, GATA2, GATA3, GATA4, GATA5, GATA6, GCM1, GFI1, GFI1B, GLI1, GLI2, GLI3, GLIS3, GMEB1, GMEB2, GRHL1, GSC, GSC2, GTF2I, HAND1, HBP1, HDAC2, HDX, HES1, HESX1, HEY1, HEY2, HHEX, HIC1, HIF1A, HINFP, HIVEP1, HIVEP2, HLF, HLTF, HMG20B, HMGA1, HMGA2, HNF1A, HNF1B, HNF4A, HNF4G, HOMEZ, HOXA1, HOXA10, HOXA11, HOXA13, HOXA2, HOXA3, HOXA5, HOXA7, HOXA9, HOXB1, HOXB13, HOXB2, HOXB3, HOXB4, HOXB6, HOXB7, HOXB8, HOXB9, HOXC11, HOXC13, HOXC4, HOXC8, HOXC9, HOXD1, HOXD10, HOXD11, HOXD12, HOXD13, HOXD3, HOXD4, HOXD9, HSF1, HSF2, HSF4, ID2, ID4, IKZF1, IKZF2, IKZF3, IRF1, IRF2, IRF3, IRF4, IRF5, IRF6, IRF7, IRF8, IRF9, IRX4, ISL1, ISL2, JDP2, JUN, JUNB, JUND, KDM2B, KLF1, KLF12, KLF13, KLF16, KLF2, KLF4, KLF5, KLF6, KLF9, KMT2A, LCOR, LEF1, LHX1, LHX2, LHX3, LHX4, LHX9, LMO2, LMX1A, LMX1B, MAF, MAFA, MAFB, MAFF, MAFG, MAFK, MAX, MAZ, MBD2, MECOM, MECP2, MEF2A, MEF2B, MEF2C, MEF2D, MEIS1, MEIS2, MEIS3, MEOX1, MEOX2, MITF, MLX, MLXIP, MLXIPL, MNT, MSC, MSX1, MSX2, MXI1, MYB, MYBL1, MYBL2, MYC, MYCL, MYCN, MYF5, MYF6, MYOD1, MYOG, MZF1, NANOG, NEUROD1, NEUROG1, NEUROG2, NFAT5, NFATC1, NFATC2, NFATC3, NFATC4, NFE2, NFE2L1, NFE2L2, NFIA, NFIB, NFIC, NFIL3, NFIX, NFKB1, NFKB2, NFYA, NFYB, NFYC, NHLH1, NHLH2, NKX2-1, NKX2-2, NKX2-3, NKX2-5, NKX2-8, NKX3-1, NPAS2, NR0B1, NR1D1, NR1H2, NR1H4, NR1I2, NR1I3, NR2C1, NR2C2, NR2E3, NR2F1, NR2F2, NR2F6, NR3C1, NR3C2, NR4A1, NR4A2, NR4A3, NR5A1, NR5A2, NRF1, NRL, OLIG2, OLIG3, ONECUT1, OTX2, PATZ1, PAX1, PAX2, PAX3, PAX5, PAX6, PAX7, PAX8, PAX9, PBX1, PBX2, PBX3, PDX1, PGR, PHOX2A, PITX1, PITX2, PKNOX1, PKNOX2, PLAG1, PLAGL1, POU1F1, POU2F1, POU2F2, POU2F3, POU3F1, POU3F2, POU3F3, POU3F4, POU4F1, POU4F2, POU5F1, PPARA, PPARD, PPARG, PRDM1, PRDM4, PROP1, PROX1, PRRX1, PRRX2, PTF1A, PURA, RARA, RARB, RARG, RAX, RBPJ, REL, RELA, RELB, REST, RFX1, RFX2, RFX3, RFX4, RFX5, RFX6, RHOXF1, RORA, RORB, RREB1, RUNX1, RUNX2, RUNX3, RXRA, RXRB, RXRG, SHOX2, SIM1, SIN3A, SIX1, SIX2, SIX3, SIX4, SIX5, SIX6, SMAD1, SMAD2, SMAD3, SMAD4, SMARCC1, SMARCC2, SNAI1, SOX1, SOX10, SOX11, SOX13, SOX15, SOX17, SOX2, SOX3, SOX5, SOX6, SOX7, SOX8, SOX9, SP1, SP100, SP2, SP3, SP4, SP8, SPDEF, SPI1, SPIB, SPZ1, SREBF1, SREBF2, SRF, SRY, STAT1, STAT2, STAT3, STAT4, STAT5A, STAT5B, STAT6, TAL1, TBP, TBX19, TBX2, TBX20, TBX21, TBX3, TBX5, TCF12, TCF21, TCF3, TCF4, TCF7, TCF7L1, TCF7L2, TEAD1, TEAD2, TEAD3, TEAD4, TEF, TFAP2A, TFAP2B, TFAP2C, TFCP2, TFCP2L1, TFDP1, TFE3, TFEB, TFEC, TGIF2, THRA, THRB, TLX1, TLX2, TOPORS, TP53, TP63, TP73, TRIM28, TWIST1, TWIST2, UBP1, USF1, USF2, VDR, VENTX, VSX2, WT1, XBP1, YBX1, YY1, ZBTB1, ZBTB14, ZBTB16, ZBTB18, ZBTB3, ZBTB33, ZBTB6, ZBTB7A, ZBTB7B, ZEB1, ZFHX3, ZFY, ZHX1, ZIC1, ZIC2, ZIC3, ZNF148, ZNF202, ZNF219, ZNF232, ZNF263, ZNF35, ZNF350, ZNF384, ZNF410, ZNF423, ZNF76, ZNF8, ZSCAN16, ZSCAN4
